Paper: PMC6676909
Source: Rummagene, which extracts columns of genes from supplementary tables. Genes are given as human symbols even where the study used another organism, and not in the table's order.

Column: v1.xml-Table_2-Gene
Genes (22): AGAP2, ANKRD6, ARL13A, BLTP3B, D2HGDH, DDX10, DMD, ENPP3, EXT1, FAT3, FLYWCH1, HEY1, IRS4, MEFV, MYO1A, NEXMIF, PTPRJ, RPGR, TDP1, TXNRD1, UNC93B1, VPS13B
